Paper: PMC9732064
Source: Rummagene, which extracts columns of genes from supplementary tables. Genes are given as human symbols even where the study used another organism, and not in the table's order.

Column: 11882_2022_Article_1050.nxml--Target_gene
Caption: eosinophils of individuals with atopic dermatitis, atopy, allergic rhinitis, and asthma identified 18 miRNAs (miR-1**2**)  List of adult asthma-associated miRNAsSmad3IL-13TGF-β1, CDK4,Cyclin D1IGF-1R, TGF-β1TGF-beta, Smad7TRPM7CD38TGF-β1PTEN, A20FGF1CD39IRAK1SOCS1SPP1TRAF6ATG7HMGB1SIX1Smad7ADRB2IL-5eIF4E/AktRunx3TSP1, IL-13TGFbR2CXCL17IL13IL5RAIL-4 production pathwayGATA3IL12p3, IRF5, CSF1RMAPK, NOD-like receptor, Toll-like receptor, JAKSTAT, and the TGF-b signaling pathwaysKLF4RUNX3NFKB2, NFATC3, DUSP1, DUSP2, DUSP5 and DUSP16DNMT1MUC5AC
Genes (21): MUC5AC TRAF6 RUNX3 ADRB2 IRAK1 DNMT1 ENTPD1 IL5 CXCL17 CD38 IL5RA FGF1 SOCS1 IL13 SPP1 TRPM7 ATG7 GATA3 HMGB1 SIX1 KLF4
